Gene lists read by software from the paper's tables and supplementary files (Rummagene). Names were converted to human gene symbols, whatever the organism studied; row order is not kept.

Genes (35): CD40, CD2, CD7, KLRK1, TREML1, LILRB4, KLRB1, LILRB2, KIR3DL1, CTLA4, CRTAM, TIGIT, CD300LF, CD244, CD72, LAIR1, TNFRSF13B, CXADR, CD28, BTLA, KLRG1, KIR2DL1, LILRB1, SLAMF7, LAG3, TNFRSF8, CD209, SLAMF6, CD200R1, ICOS, TNFRSF17, HAVCR2, TNFRSF18, CD96, TNFRSF13C
Column: NIHMS1869253-supplement-Data_File_S1.xlsx-fig2a_ctv-Domain_Name; NIHMS1869253-supplement-Data_File_S1.xlsx-fig2c_rel_abund-Domain_Name; NIHMS1869253-supplement-Data_File_S1.xlsx-fig2d_abund_4v8-Domain_Name; NIHMS1869253-supplement-Data_File_S1.xlsx-fig3a_heatmap-Domain_Name; NIHMS1869253-supplement-Data_File_S1.xlsx-fig3b_pca-Domain_Name; and 6 more
Caption: donor information including sample processing and demographic details for all experiments are included in **Data file S1**

Genes (30): SLAMF7, TNFRSF17, CD244, CD7, CXADR, CTLA4, CD209, TNFRSF13C, LAIR1, KLRK1, HAVCR2, KIR3DL1, LAG3, SLAMF6, CD96, TIGIT, LILRB2, KIR2DL1, CD300LF, TNFRSF13B, CRTAM, ICOS, CD40, CD72, CD200R1, CD2, KLRB1, BTLA, CD28, KLRG1
Column: NIHMS1869253-supplement-Data_File_S1.xlsx-fig2b_cyto-Domain_Name
Caption: donor information including sample processing and demographic details for all experiments are included in **Data file S1**

Genes (6): TNFRSF13B, TNFRSF13C, CD28, TNFRSF8, CD40, KLRG1
Column: NIHMS1869253-supplement-Data_File_S1.xlsx-fig3c_car_abund-Domain_Name
Caption: donor information including sample processing and demographic details for all experiments are included in **Data file S1**

Genes (6): TNFRSF13B, KLRG1, TNFRSF13C, CD40, CD28, AP5Z1
Column: NIHMS1869253-supplement-Data_File_S1.xlsx-fig4b_ctv-Domain_Name; NIHMS1869253-supplement-Data_File_S1.xlsx-fig5d_incucyte-Domain_Name; NIHMS1869253-supplement-Data_File_S1.xlsx-figs4d_indiv_exh-Domain_Name; NIHMS1869253-supplement-Data_File_S1.xlsx-figs4h_diff-Domain_Name
Caption: donor information including sample processing and demographic details for all experiments are included in **Data file S1**

Genes (7): TNFRSF8, KLRG1, TNFRSF13C, TNFRSF13B, CD40, AP5Z1, CD28
Column: NIHMS1869253-supplement-Data_File_S1.xlsx-fig4d_cd40_expansion-Domain_Name; NIHMS1869253-supplement-Data_File_S1.xlsx-figs3c_car2gfp_exp-Domain_Name
Caption: donor information including sample processing and demographic details for all experiments are included in **Data file S1**

Genes (5): CD40, TNFRSF13B, KLRG1, TNFRSF13C, CD28
Column: NIHMS1869253-supplement-Data_File_S1.xlsx-fig5c_cytokines-Domain_Name
Caption: donor information including sample processing and demographic details for all experiments are included in **Data file S1**

Genes (12): C3, C6, C5, C2, C7, CD80, C4A, C9, ENPP3, PLEKHM1, C12orf57, NDUFA2
Column: NIHMS1869253-supplement-Data_File_S1.xlsx-fig5d_incucyte-Measurement_Well
Caption: donor information including sample processing and demographic details for all experiments are included in **Data file S1**

Paper: PMC9939256
